Source: Rummagene, which extracts columns of genes from supplementary tables. Genes are given as human symbols even where the study used another organism, and not in the table's order.

Genes (29): RPA2, ATF6, LOXL3, PLCB1, BPTF, ZSCAN1, TRAPPC2B, CNOT6, NKD2, PANK3, COX15, MRPL43, CYP3A43, RPIA, ABLIM3, SERF2, SERPINB8, CLDN9, PMAIP1, ECI1, CYB5D2, TOMM20, HMGN4, ARHGEF17, NCOA7, CYP3A5, BRCC3, UPP1, ACVR1
Column: cddis2013211x6.pdf-343-KLF6
Caption: Click here for additional data file

Genes (45): HOXA11, MPPE1, ATP6V0A1, ANGPTL2, S100PBP, FGFRL1, TIPARP, PRELID3A, ZMAT2, SDCBP, HES6, FOXC1, ALG2, ELOVL3, PPP2R3A, SCD, COMMD9, PAQR7, MT-ND3, NCOA7, CCDC102A, CD164, HNMT, SPRR2D, ZSWIM6, FDPS, TMEM165, COL5A2, PRELID3B, CTAGE1, PLTP, PTPMT1, PHF20L1, TP53INP2, NACA, ZNF572, SARNP, SERF2, MRPL55, CAPN10, LAMP2, TSPAN1, NUDT3, MAT2B, MIS18BP1
Column: cddis2013211x6.pdf-344-ITGA7
Caption: Click here for additional data file

Genes (44): CEP19, C14orf119, EED, PNO1, PTPN21, SUMF1, PTGES3, RWDD2B, GUK1, MIEN1, DCXR, CNIH4, NPRL2, DNAJA2, USP37, ARMC10, LPP, SLFN5, ARMC8, KYNU, KIRREL2, TMIGD2, GPRC5C, UROS, GAB2, IFNAR1, VIM, YWHAQ, EPS8L2, SERPINB1, RBMS2, GET4, OSBP, NEDD8, TTC9C, HMG20B, PDE4C, AP1S3, ENOPH1, RP9, C8orf76, LRRC57, LPIN1, SEPHS1
Column: cddis2013211x6.pdf-345-THC2627460
Caption: Click here for additional data file

Genes (41): LGALS7, CLCNKA, ASAP1, GDPD3, MGA, NUDT13, RNF213, NRG1, ECPAS, MRPS24, DIS3L, KMT5A, ASF1A, BICD1, C1orf167, ACSS1, ERRFI1, PFDN6, AHNAK, PJA1, GLB1, RUNX1, PRR3, RNF10, TMEM200A, DOK3, SYNJ1, BHLHE22, PAK2, LSM14A, STK25, CT55, RCAN1, MACROH2A2, SASH1, AK5, MED13, ROPN1L, ADGRL1, HSD17B8, DHX33
Column: cddis2013211x6.pdf-346-FAM108A1
Caption: Click here for additional data file

Genes (42): IRF2BP2, EEF1AKMT3, EEF2KMT, CMBL, APEH, IL6ST, LMTK1, SUMO3, C20orf144, ARAP1, PARD3, HRC, ZBTB47, TMED10, NCOA3, EVA1B, ACTN4, ZBED5, EBPL, GALNT18, BLCAP, JADE1, ZFTRAF1, SLIT1, UNC119, COPRS, IPO13, APBB1IP, NCBP1, EPC1, RPS14, ADD1, ABCA5, UBE2J1, RPL15, ERN2, EXOC3L2, TAOK2, SLC7A6OS, TIMP1, SORD, GM2A
Column: cddis2013211x6.pdf-347-ANGPTL4
Caption: Click here for additional data file

Genes (44): FGD1, RERG, SCUBE2, SNTA1, CIB1, ING1, C9orf50, TRIM29, GAPDH, CST2, FYRD1, TEK, GORASP2, TUG1, MPP3, RAD51C, UQCRFS1, LGALS8, P2RX2, BAIAP2L1, TCERG1, NMT1, RPF2, SLC34A2, SESN3, GP1BA, GUK1, FKBP1A, CBX4, RPL17, TDRD9, CYB5R3, DGKQ, PAFAH2, P4HB, GZF1, C2orf42, LLGL2, MRPL13, HS6ST1, BNC2, ACAA1, FAM131A, ZBTB44
Column: cddis2013211x6.pdf-348-PGM1
Caption: Click here for additional data file

Genes (43): ADAMTS7, DSTYK, ACYP2, PPP6R1, SH3PXD2A, NAPG, KIDINS220, VEPH1, CIAO3, CDK2AP1, TIPIN, CRYAA, CSNK1D, DDN, VAV2, ARF1, UBE2D4, PAFAH1B1, TRIM14, ELN, IL37, RUNX2, HOXB3, JMJD4, VDAC1, FBXO28, PSMD9, PPP1R8, SFT2D1, SERPINB9, HOXA3, TANC2, USP20, RPL39, SSTR3, RIPOR1, CDK5RAP2, TMEM185B, LY6D, USP32, PRKD3, ZSWIM8, FITM2
Column: cddis2013211x6.pdf-349-TPMT
Caption: Click here for additional data file

Genes (41): MXRA8, TRNAU1AP, YPEL4, ORMDL2, PLEKHM1, OBSL1, METTL9, ECHDC3, PTCD3, SDC1, DKK3, ZNF706, ATP1B1, TRAPPC2L, PRKAR1B, UBTD2, PXK, TBL1XR1, WASHC2C, SQOR, DNAJC18, ABCA7, ZNF799, BTN2A2, JMJD1C, HEBP2, DPYD, PRKCE, BDH1, AGRN, SLC30A4, MINDY2, FAABTP, LDLRAP1, WNT4, FABP3, POLE3, TMEM63A, NAA15, TMEM87B, TMEM147
Column: cddis2013211x6.pdf-350-WDR32
Caption: Click here for additional data file

Genes (33): MT-CYB, AMFR, ARL4D, RAB8B, ADGRF3, STXBP1, SAT2, ADM, ARNT, MEX3A, FRYL, CGREF1, SNTA1, GPNMB, NR4A3, P4HA3, SCFD2, REST, MON1B, ST3GAL4, VWF, VRK1, DYNC2H1, PDS5A, C11orf71, HPF1, HECW2, ATP6V1B2, TPM1, HPS1, SLC71A2, SALL4, HOXD8
Column: cddis2013211x6.pdf-351-MGC10997
Caption: Click here for additional data file

Genes (49): IFT22, TRIM39, CBL, ERG28, ABCB7, EIF2AK4, MTRFR, ABTB1, TRAK2, EPRS1, ATP5MC1, ATP5MG, UCHL5, C1orf21, CACNG8, PMEL, DCTN3, PPIAL4A, TCTA, RHBDD1, SCARF2, EEF1AKMT1, ITGA2B, MARF1, GRIN2D, GBP3, UBE2V2, TMEM8B, PRDM11, DNAJC8, C9orf85, UCN2, MYH10, FAM50B, CDON, POLR1B, HDAC11, EXOC7, HFE, MRPL21, ATP5MF, ZNF549, UBP1, SYT15, DNAJB12, NKX2-8, RIOX2, UGT2A1, ARMCX2
Column: cddis2013211x6.pdf-352-BTG2
Caption: Click here for additional data file

Genes (46): YEATS4, RPS26, TRIM69, TIMP4, RPLP1, SMN1, AK2, DR1, MRFAP1, ARHGAP20, HMOX2, SAP30, PLIN2, C1orf174, DLGAP4, CTNNB1, DPH7, NAPG, NIPAL3, PPFIA1, VGLL3, TSEN34, FYN, SEPHS1, NT5DC3, LASP1, TRAPPC10, SQLE, TYSND1, TMED9, FCF1, POLR3B, LMAN1L, INTS8, HSP90AB1, SAMD3, TMEM200A, PHF8, LSM3, PSMD7, PCDHGA2, FOXQ1, ATAD2, MRPL53, HPS1, BNIP3L
Column: cddis2013211x6.pdf-353-IRX3
Caption: Click here for additional data file

Genes (39): NCALD, CTBP2, PDSS2, BTBD7, ATP5ME, SIRPA, CDO1, STOML1, LURAP1L, PPP2R3A, PELO, CEP57, SDHC, BMPR2, PRPSAP2, TCTN2, OTUD5, EXD2, EDEM1, HBEGF, RAB7B, ZNF236, NME4, CHCHD2, MT1G, YWHAH, EPHX3, NKAPD1, CAV1, SSX2, LSM8, CTTNBP2NL, RALGDS, KMT5A, TMEM164, NMNAT2, P3H2, CDC42SE1, ERAP2
Column: cddis2013211x6.pdf-354-CHCHD2
Caption: Click here for additional data file

Genes (40): EEF1E1, IGF2BP3, EPN2, PTPRK, TENT5B, KLHL18, ELP2, FBLIM1, RNF214, IFIT2, PPP1R13L, SLC26A11, NPTX1, PACSIN1, SRI, CDV3, ABHD17C, PAM, AGPAT4, PARPBP, EGLN1, BRK1, CCNJL, EML4, IRS2, PERM1, CRYM, MESD, KAT6A, POLR2C, ALDH1L2, MPHOSPH8, MEX3A, EXOC4, AGGF1, NUDCD3, ACTR1A, NKX1-2, CHCHD2, RNF151
Column: cddis2013211x6.pdf-355-ZNF35
Caption: Click here for additional data file

Genes (31): RAB11FIP5, AK1, NUDT16, NUMBL, RPL26, AVEN, MTAP, NEFM, GTF2A1, DAB2, MROH6, TMEM80, CCDC59, ICMT, PTPN14, GPR107, MFGE8, TPM3, IQCN, JAK1, RAMAC, INTS10, ANKRD36B, CFAP263, AQP3, VPS26C, PNKD, RAVER1, TXNL4A, RAB8B, RPL14
Column: cddis2013211x6.pdf-356-ADIPOR2
Caption: Click here for additional data file

Genes (39): ZNF784, TMEM37, SP3, HSPA9, POLR2L, ADAMTS1, ZDHHC11, ACTL6B, GSR, CCNY, CNEP1R1, PPP1R11, HS1BP3, ZNF266, DDR2, NEDD4L, AK2, CCN1, PIGY, APTX, NCSTN, KBTBD2, AFG1L, ZBTB44, BCAM, ZSWIM1, RAB5B, EZH1, PVRIG, KLF14, ATF7IP, COMMD4, RPL26, PRAM1, ZSCAN16, GLMP, TCP11L2, SEC22C, WDR97
Column: cddis2013211x6.pdf-357-SPOP
Caption: Click here for additional data file

Genes (40): AKT2, NCOA6, ZNF507, VARS2, DIDO1, LAYN, SPG11, ITGB5, SYPL1, ALKBH7, SCLT1, SLC37A3, KRTAP13-4, TMEM217, CCDC136, KCNK2, YWHAB, LRR1, SMG7, SMURF2, SRD5A3, PRDM2, ABHD17A, MIMS2, VEGFC, ALPI, FOXB1, KCNE5, CDC34, OPA3, PDLIM4, ANKRD36B, TRIM44, SLC2A13, YKT6, TMBIM6, POPDC3, RCOR3, CEP95, LIMK2
Column: cddis2013211x6.pdf-358-AY029066
Caption: Click here for additional data file

Genes (42): DPYSL2, CRYGD, FBXW4, TCF7L2, OLFM2, CDKN1B, CPA4, SMARCC2, GPRIN2, TNIP3, GALM, NOTCH4, CHID1, RRAS, ZNRD2, CRYGS, USP31, ANKS1A, RCOR2, TIPRL, SRPRB, MYOD1, NBPF11, DYRK2, QKI, EXTL3, RPP25, ORAI2, PEA15, FDXR, GSTCD, HERPUD1, RSPO3, ATP6AP1, CCDC117, RAP2C, GFRA3, NMNAT1, MFF, CZIB, ZFYVE26, DLC1
Column: cddis2013211x6.pdf-359-RASA4
Caption: Click here for additional data file

Genes (45): FASTK, COMMD7, B3GNT6, OSBPL3, GNPTAB, ITGB8, MCOLN1, PCNX3, D2HGDH, PARP16, KIAA1755, FOCAD, VDAC1, SLX9, FAM120C, TNNI1, DRC10, TYROBP, RAB26, NPM1, SS18L2, LIMS2, LENG8, PHC1, ADHFE1, GDF11, THOC3, SLC34A3, BCKDK, MYO10, VPS36, PPFIBP1, DBF4B, NKTR, SAV1, LSG1, ABCC4, HMGN1, EXOG, CHST3, CASK, POP7, SNUPN, JPT1, LENG9
Column: cddis2013211x6.pdf-360-CALM3
Caption: Click here for additional data file

Genes (36): PIN1, LGR4, RPL26L1, HDDC2, WWTR1, RETREG3, TMEM259, TMEFF2, GGN, TTF1, EPG5, BRAT1, CIAO2A, MRPL35, RMND1, COL4A1, SP100, GFI1B, SLC25A40, GLIPR1, ANKRD17, GEMIN6, SEMA3F, MZT2B, POLM, ZNF791, FAM53B, CAPN2, ARK2N, BASP1, ACAP3, CRK, SH2D4A, RHOA, EIF4G2, PDCL3
Column: cddis2013211x6.pdf-361-C21orf51
Caption: Click here for additional data file

Genes (39): CA11, LRP2BP, UPF3A, DENND6A, PPP2R5B, KCTD10, MRPL36, CDC42, BEST2, MAP7D3, COX7A2L, HSPB8, RSL24D1, CHST12, EIF4B, IFT22, COL5A2, TAGLN2, RPS10, SOAT1, SBK1, PCDHA8, ARCN1, EEF1B2, AFMID, ZNF544, TMEM39A, COA8, FAM219A, DCTN3, CFD, ALDOC, GNAS, SIGLEC15, ALX4, ATPAF1, MED13L, KLHL12, ZNF766
Column: cddis2013211x6.pdf-362-RPS15A
Caption: Click here for additional data file

Genes (45): SYT11, RANBP9, SP5, ACER3, IFT20, GSTT2, CIDEC, ELOA, C3orf52, NEDD4L, CAMK2D, PSMB2, CLN8, GLUL, TANGO2, PAIP1, CTSK, RPL34, KRT15, MUC1, DUSP23, ADCY7, SPRY3, PURB, PRRX2, PNISR, FHIT, MUC8, HHIPL1, PLSCR1, NFYA, BABAM2, DTWD1, C21orf58, MRPS33, ETNK1, SMYD3, KRABD4, NCOA1, PREPL, TMEM190, ZNF121, CHMP4B, ARVCF, MAN1A2
Column: cddis2013211x6.pdf-363-GFAP
Caption: Click here for additional data file

Genes (39): OPN1SW, ANKRD2, ZNF281, EFNA1, PHF1, NDUFAF4, PGPEP1, VCL, TMLHE, SHPRH, KBTBD2, PTPN11, YPEL1, TTLL3, HNRNPDL, DDX5, FYB1, CRYGS, IDS, MAN1A1, ZNF135, ANKH, FBXO34, DCAF12, ALDH4A1, TF, BMP2K, KDELR3, SIDT2, KAT6B, FCHSD2, RXRA, MUC2, TRIM8, FKBP14, GLIPR1, NRBF2, CLIC4, CTSB
Column: cddis2013211x6.pdf-364-INPP4A
Caption: Click here for additional data file

Genes (45): RASL10A, CAPZA2, CREB3L4, PPP3CC, HCCS, MEAF6, PCDHGB4, KCTD16, LYPLAL1, DYRK2, ARL8A, CFHR3, FOLR3, SMARCE1, WDR12, KLHDC7A, SLC45A4, CYP4V2, CTRC, DNAAF5, RIOX2, NRIP1, NDUFS7, LRP10, RPL10, ANGPTL2, NFE2L1, DNAJB11, ZNF134, AKR7A2, RAB3D, LRRFIP1, POFUT2, PAPOLA, ESYT2, CHD1L, MAP9, YTHDF2, RYK, PFKFB2, RIOK3, ZCCHC4, AGAP3, ERGIC1, TM9SF4
Column: cddis2013211x6.pdf-365-LOC389607
Caption: Click here for additional data file

Genes (43): THEM4, ANXA6, AHSG, KPNA4, UQCRH, CLN3, EHD2, APOO, NPEPL1, GIGYF2, NAT9, TRAF6, CES2, KCTD9, MAP1LC3A, RPL31, NAA30, TPT1, SLC6A16, ZNF444, NPC1L1, SSBP3, FBXO21, PPP2R5C, ZSCAN2, SPMIP8, NTAN1, PHIP, MTRF1, MYLK2, HFE, CEP57L1, GJB3, KMT2E, ASH1L, GGT1, ATP5PO, PCP2, PPIAL4A, TUG1, GNL3, MCU, TMEM132A
Column: cddis2013211x6.pdf-366-CNOT2
Caption: Click here for additional data file

Genes (38): DDX20, H2AJ, KLF6, DACT3, PSMD8, MAFK, DKK3, PDCL3, MRPL23, MINDY1, PMS2, ZFYVE9, AGRN, PRPS2, AKAP13, THY1, NCOA3, FBXO36, KRTAP2-4, UBE2E1, RAC3, ZNF24, AKR1B1, MLLT10, EID3, YIF1A, CCT5, ZDHHC21, ANKMY1, PLCL1, TGFBI, TMEFF2, PRKAA1, LY96, MED14, S100A3, SLC35D4, FRMD4A
Column: cddis2013211x6.pdf-367-PTPN6
Caption: Click here for additional data file

Genes (44): GINM1, PRKD3, ATRN, SURF4, NBPF15, LUC7L2, CCDC47, PAIP1, MECP2, TRAPPC5, NPB, SMAP1, LAMTOR2, GTF3C6, NIPA2, SYT15, EAF1, AMMECR1L, UTS2R, COX7B, IQSEC1, NPRL2, CHCHD2, CYB5B, FAM91A1, PHAF1, GATAD1, STX8, CKLF, TYRO3, FCER1G, SAXO6, BORCS5, DNAJC15, SLC39A3, RARA, PLEKHA5, SLC41A1, GNG8, SMIM11, ZFYVE1, MRPS10, PLD1, MPZL1
Column: cddis2013211x6.pdf-368-ACYP1
Caption: Click here for additional data file

Genes (46): SLC19A2, CCND3, KCTD2, CYB5D2, DNAJC1, EPHA5, ADD3, PALS1, CCDC106, ARNT2, SLC16A1, NBPF3, STARD5, STRADB, FERMT2, NHERF1, HGSNAT, COL4A1, KIAA0930, SLC41A2, MBTPS2, NRIP3, P4HTM, SUSD6, ZNF75D, MAPK14, PID1, PTPN2, ZFTRAF1, TXNDC12, PPP1R15B, PRLH, TIA1, BROX, TIAL1, ACTR3, GRN, FOXC1, INHBC, CDC14B, CTBS, PCED1B, LARP4B, EIF1AY, FAM133B, ENTPD7
Column: cddis2013211x6.pdf-369-KIAA0415
Caption: Click here for additional data file

Genes (46): LETMD1, COX6C, PPIA, PHF6, NUDT22, PSMD6, TMEM14C, FBXO34, RBBP9, TSPAN10, DUSP16, TPT1, GNPTG, AASDH, MALSU1, CTNND1, AQP1, RAI1, TRMT13, WDR53, RASA2, PLXDC1, ORC5, PALM, FUT6, TPM4, FIP1L1, PTGS2, SAAL1, FBXO22, TIMM8B, HMX2, PMS2, ZDHHC11, ZNF630, DUSP22, ANXA2, TMEM167A, TFCP2, ABCG2, MRPS35, BRI3, PRRT3, CDK16, PCMT1, DCP1B
Column: cddis2013211x6.pdf-370-ZNF167
Caption: Click here for additional data file

Genes (35): SRXN1, ZNF274, FOXE1, AFF3, KIAA0753, CEP43, NGF, INPP4B, TAF3, COQ7, ZBTB2, COMP, CD109, KIAA0586, RUBCN, OGT, LDHC, RASSF2, MUC6, EMP1, SLC13A3, UBXN7, CRY1, FAM174C, IFIT2, INTS13, ABCA1, CEP68, ACBD4, CLMP, NACA, TRDMT1, LOX, THRAP3, RNF213
Column: cddis2013211x6.pdf-371-FLJ40092
Caption: Click here for additional data file

Genes (39): SLC25A28, RPS6KC1, PITHD1, ECPAS, RAPGEF6, SRRM1, RPL7, TOR2A, TUSC3, ENTREP3, C19orf25, PPP1R3F, TNFRSF10B, PFDN4, RXRA, SCLT1, AIP, TTC7B, MARCKSL1, THUMPD3, CTDSPL2, SLC9A7, MLYCD, STARD8, POLH, RIPOR2, AIFM1, RPE, EBF3, CDC26, AP3M2, PTBP3, SMUG1, GPR156, LCE5A, TMEM62, COMMD1, FAM20B, PRORP
Column: cddis2013211x6.pdf-372-GPX2
Caption: Click here for additional data file

Genes (40): MMP9, RAD23B, IK, CKB, CD99L2, POC5, ATP9A, TSPAN33, DLAT, RAPH1, DST, IER5, EXOSC9, MBOAT7, SELENBP1, ANGEL2, MGMT, NINJ2, VKORC1, PLA2G15, GSTA2, UTP6, PLEKHA2, CBX6, PDE1C, IQCK, CENPQ, NUP98, NIN, DMRTC1, MAPDA, CD109, MAP3K4, UBE2Z, NUDT15, TUBE1, CTSZ, TNFRSF21, HIP1R, BICD2
Column: cddis2013211x6.pdf-373-MYBPC2
Caption: Click here for additional data file

Genes (47): SELPLG, POLH, GPSM1, ARL6IP1, TFCP2, FRAT2, PCSK7, VPS33A, RHOA, SYNGR3, RLIG1, SDSL, ACTA2, PSORS1C1, AURKAIP1, FLOT2, LDHB, RRAGC, MTSS2, HID1, GANAB, SOX3, BRD7, SCT, MACROD1, CRTAP, TGOLN2, CCDC32, ZNF71, HLCS, CD63, H3C6, TRIM35, AVP, FASTKD5, VAPA, CABP4, DNAJC8, PRICKLE2, NUDT2, TAF9B, ZNF502, RANBP9, DPP4, C1orf122, ARMC10, M6PR
Column: cddis2013211x6.pdf-374-DCUN1D5
Caption: Click here for additional data file

Genes (44): HSPA14, AKAP13, COA6, MED23, SARDH, ECHDC1, SERF1B, APEX1, MRPL57, RHOA, MRPS12, CIB1, KLRG2, RPL36AL, KCNMA1, ZNF12, LAMC3, SLC35B4, LRRC14, LARP1B, BOLA2, SCAND1, GYG1, BTBD7, ECT2, DNMT3A, KCNQ5, CACNB1, ARCN1, SLC6A8, ARL4D, DDI2, CNGA3, SPPL2B, RPE, ZEB1, JPH2, COL4A2, ACBD4, CNKSR3, HEXB, RSPH9, DUSP22, ACAD11
Column: cddis2013211x6.pdf-375-AK023572
Caption: Click here for additional data file

Genes (47): STIM2, CHRNA4, TMEM63B, TSLIG3C, SMAD2, RPS6KA2, PDE8A, BCAS4, SLC25A23, GMPR2, MED13, FZD1, GEMIN8, STUB1, TARBP1, TMEM258, SP100, PSMA1, ATP8B1, PLEKHA8, ARFGAP1, VSIR, GOPC, CEND1, DENND2D, STXBP4, DPYD, UQCR10, SYNE1, GRAMD1B, JAK1, M6PR, NPC1L1, SEC22A, SERINC5, PYCR3, ARTN, HES7, PBRM1, FNDC3B, RBM38, PARP10, CDH11, GGT1, CD109, PPIL1, ACTN3
Column: cddis2013211x6.pdf-376-ENST00000162863
Caption: Click here for additional data file

Genes (43): ZNF770, CIBAR1, GUF1, ARHGEF16, GAS1, ZNF593, USP17L2, ARHGAP24, SEZ6L2, LYPLA1, ATF6B, RAPGEF3, TXNDC5, CTF1, BEND7, VPS13D, PLRG1, ABCC6, MYOF, GGNBP2, MST1, RBPJ, XPNPEP3, PTPDC1, BCOR, LFNG, SHQ1, RFC1, LMO2, ATG10, BID, MINDY1, ITGA11, DYNLT1, PDIA5, DAD1, SUPT16H, SLC12A7, SF3B1, SH3BP4, MANBAL, MAP4, SLC35E3
Column: cddis2013211x6.pdf-377-ACY1
Caption: Click here for additional data file

Genes (35): CAPG, C5AR2, MLLT10, LAMTOR5, OSCAR, CDC23, DRC4, COG1, GPR157, SH3KBP1, CBLN3, SP100, TOX4, CNIH2, HINT1, NDUFV3, UQCRFS1, IL38, WDR5B, TAF13, NPBWR1, ASTN2, RP9, FBXL8, ELP1, H4C12, ARSD, ORMDL3, CA5B, SNPH, ELMOD3, ZNF641, TRMT6, TEX261, KCTD1
Column: cddis2013211x6.pdf-378-FAM33A
Caption: Click here for additional data file

Genes (42): SCAND1, B3GNT8, PPIP5K1, ZC3H11A, PDZD11, GPR31, ATP1B1, SPSB4, ANKHD1, ENDOD1, ZSCAN20, ZSCAN9, EIF2AK2, TM6SF1, NEDD4L, NUP54, RRP1B, H1-0, TM7SF2, TDG, CARD6, CNIH1, CHIC2, PPARGC1B, ANKRD36B, ALDH4A1, PCGF3, THAP8, NACAD, TIGD1, FBXO44, SRC, TMBIM6, MRGBP, ALMS1, LMNTD2, PDCL, ATP5F1C, ICAM2, RBMS1, RUFY3, CEBPB
Column: cddis2013211x6.pdf-379-THC2551769
Caption: Click here for additional data file

Genes (45): STMN2, TM2D3, PHF21A, PARN, S1PR3, RABIF, TOB1, CNOT6, ELN, SLC30A4, EIF1B, CTNNBIP1, RPLP2, FDFT1, ETV6, PSMD1, SRSF10, ERMARD, SETD4, UNG, NSL1, TPRN, MPL, ANAPC5, RAB12, IL13RA2, MAN1A1, TBC1D14, ZNF230, PPIAL4A, FNTA, MYL3, EIF5, DNASE1L1, ATP2A2, USP6, TBX10, MPI, MICB, MSL3, COPS5, SEC31A, PSME4, FBN3, SMG5
Column: cddis2013211x6.pdf-380-TRPT1
Caption: Click here for additional data file

Genes (41): MTF2, SIRPB1, TMEM150A, TMEM134, MLLT10, GM2A, IZUMO4, CSNK1A1, PPOX, BCDIN3D, KLHDC8B, ANKRD34A, CYP20A1, INS, CCL21, TECPR2, STAT3, SLC2A1, ARHGAP24, B4GALT2, PNMA5, BECN1, GNG11, LOXL1, RFX2, HAUS1, NUDT14, CEBPE, BCL2L13, EMILIN3, KMO, FZR1, TAGLN, SEC24D, TM7SF3, ZMAT2, GH2, ERLIN1, RAP1GDS1, SOX17, DESI2
Column: cddis2013211x6.pdf-381-PIGW
Caption: Click here for additional data file

Genes (36): ADRA2C, TXNDC17, SF3B6, HPN, UQCR11, RNF111, UBC, TACC1, HINT1, DHRS3, CSTB, CEP57L1, CDR2, SNRPD2, SLC25A47, NSUN2, SUPT3H, RUFY3, MYCT1, ING4, SIK2, KMT2A, ZNF32, CLPX, GPR17, PWP1, SRSF8, MED30, NUDT6, MRPS9, CCN1, THRA, H3-3A, TIMM10B, TAF1B, ELF5
Column: cddis2013211x6.pdf-382-ATCAY
Caption: Click here for additional data file

Genes (40): YWHAQ, ATP8A1, UBA52, HELQ, TANK, SEMA5A, TNKS, ZFYVE26, TMEM243, ASAP1, FAM114A1, DIP2C, XPO4, CSTF2T, HMGCS1, AP3D1, ZNF256, ZNF135, USP48, GPR62, GNG2, CEP20, IMMT, APBB1, WDR97, CDKL1, MMS22L, WIPI2, DNAJC18, PARK7, ADAMTS12, PRIM2, ZNF337, POGLUT2, FBXO17, MEMO1, PHOX2A, MYADM, NSMCE2, ARID2
Column: cddis2013211x6.pdf-383-DUSP14
Caption: Click here for additional data file

Genes (46): DTWD1, HSPD1, YTHDF1, ZFC3H1, REEP1, PLPP5, HMHB1, NPHP3, CD83, COL18A1, MRPL15, PACRGL, ZSCAN18, ATP2B4, ADORA2B, TWIST2, MSH6, GAPVD1, TYW3, YIPF2, AIFM2, KANK2, MLXIP, USP31, TNPO1, SCD5, VPS39, DNAJC9, SPAG9, ST13, SOX8, DPP8, WWP2, C1orf21, ZNF174, SLC38A6, ZMYM3, SCN1B, SLC26A1, ZBTB14, DIAPH3, NXPH4, HNRNPLL, ACR, PARP4, COMP
Column: cddis2013211x6.pdf-384-HCFC1R1
Caption: Click here for additional data file

Genes (33): PFKFB3, TEX29, TCTA, CDC14C, LACC1, CLGN, ST13, EME2, CENPE, TRAPPC9, LYSET, PCDHGA7, MBTPS1, SLC25A45, ZNF575, CASP6, CHCHD4, KIAA1143, ZNF670, ZNF700, RPS9, BCAS3, NQO1, WDR26, CYP1B1, LHX1, DEXI, OSBPL5, POMGNT2, ZNF639, B3GALNT2, STX6, UHMK1
Column: cddis2013211x6.pdf-385-HRH3
Caption: Click here for additional data file

Genes (38): PSMF1, ID2, DBP, SELENOP, CASP9, PLXNA2, PYGL, NR2C1, PRPS2, NUP107, GGCT, NECAP1, KRTAP4-11, HSBP1, ZNF691, IRF2BP2, ZFYVE9, RNF5, RABIF, HACD4, GPR132, DKK1, EXT1, IL27RA, GLIS2, LCE3E, PARL, RNF149, AGBL3, CFLAR, ERO1B, DOK1, ANKRD33, NISCH, FLI1, SCARB2, KRAS, SELENOS
Column: cddis2013211x6.pdf-386-LZTS2
Caption: Click here for additional data file

Genes (41): RPAIN, XPR1, PHYHD1, ZCCHC17, DNAJB12, ATG10, HMGCS1, R3HDM1, RIOX1, USB1, ALDOA, SHROOM3, RYBP, PDK4, TARS1, LAMTOR2, GABARAPL1, LAMP1, RAB3IL1, CACNA1I, BICRA, MAP7D3, FAM53B, LARP1, USE1, NAP1L5, MPV17L2, ITGA2B, GPR137, VCF1, TMC8, FNDC5, PCM1, MILR1, SOX9, MMP28, C2CD5, BCL2L1, SUZ12, MPST, HSP90AB1
Column: cddis2013211x6.pdf-387-BG190831
Caption: Click here for additional data file

Genes (41): CD302, BEX2, PRSS12, RITA1, CALY, VMA12, IGDCC4, CATSPER2, AASDHPPT, RGS20, SLC45A3, BEND7, ORMDL3, SETD4, PORCN, KLHL25, XPO6, RAP2B, HLA-DPA1, ANKRD27, KIAA1217, SYTL3, GPRC5C, EEF1AKMT3, PPA2, OR10P1, USP48, TSPO, ITSN2, CFAP251, GNL3, AQP10, ATP5PB, PHF8, STX18, CTXN1, PABIR1, GDNF, ZIC5, CTBP1, SLC7A6OS
Column: cddis2013211x6.pdf-388-THC2733597
Caption: Click here for additional data file

Genes (41): UGT2B10, SKP2, POLR3C, ABCB6, PRMT7, CYFIP1, DECR1, KRT16, RCC1, LBX1, RASAL1, RABGAP1, CACUL1, CDC14B, SPIDR, RBM28, FBXO4, MIPEP, PMS2, MIB2, EEF2K, SLC37A2, LYNX1, TXNDC15, AIP, OXNAD1, MPPE1, TEX13B, SLC25A45, ABCC4, BORCS5, DNMBP, PSD3, ZNF416, NAA35, VAPA, PDS5B, FBXW11, NOM1, CGGBP1, DNASE1
Column: cddis2013211x6.pdf-389-GAA
Caption: Click here for additional data file

Genes (41): RNF122, CD63, ARL13B, TIGD7, BMP8A, FASTK, ANKHD1-EIF4EBP3, ITPRID2, CYP4A11, OR1S2, GPSM3, ZBTB47, SNRNP48, PCYT1A, TBX3, SLC38A1, TMA7, FOXA2, OR2H1, AP4S1, UQCC1, PTPRS, TP53I11, INSR, PSG5, PENK, OR4A15, C6orf136, SPARC, CD27, MRPL51, STMN2, PDE4A, CLP1, DYNLL2, TRIM62, HSBP1, TP53TG3, STS, PDZRN3, CCDC34
Column: cddis2013211x6.pdf-390-FLJ35700
Caption: Click here for additional data file

Genes (42): GTF2IRD2, CDIPT, RPS21, ZFP91, EBPL, DPY19L1, PRSS3, PDLIM1, PTPN14, NENF, H3-3A, AMER1, GML, TAOK1, GGNBP2, TAF9B, JAG1, NOL4L, NAA35, JCAD, ABHD8, ZNF2, OLA1, ADCK5, AHRR, ZNF644, CZIB, TTC9B, LACC1, DCBLD2, EIF3E, VCF2, DNAJC14, SERPINB8, PRKDC, DUSP12, CTIF, CWF19L1, KIAA2013, TK2, VPS26C, NEURL2
Column: cddis2013211x6.pdf-391-A_24_P238819
Caption: Click here for additional data file

Genes (42): GID8, HLA-DRB1, RAB29, SDC2, ACTN1, PIGY, RAB30, POLR2A, SNTB2, AKTIP, AK5, YPEL3, ZCCHC24, HK2, SZRD1, CALD1, TFCP2, PGK1, NPAS3, MSMO1, SLC35G5, SKA2, RPN1, GAPVD1, SNRPN, SPRING1, MET, AGAP4, ALG3, MASTL, NFYC, DSN1, MADCAM1, DACT1, TUT4, GRHPR, EXD2, MTRFR, RPAIN, GCNA, RGS10, PDE2A
Column: cddis2013211x6.pdf-392-CLCN7
Caption: Click here for additional data file

Genes (37): SPSB3, MT2A, NOA1, HOXB9, ADH1C, TSPAN14, GOLGA1, KSR1, GNG5, NUCLEOLIN, ADGRG5, LHB, TFF2, IBTK, ANKHD1, PDGFRL, YIPF1, ZNF514, ANKRD12, SCARB1, FBXL12, RBPJ, TOMM40L, NRDC, ATP5F1D, ZBTB7B, ST6GALNAC2, RNF113B, CCDC107, SAYSD1, UBE2NL, BBLN, TANGO2, NEK4, ICMT, TRAPPC5, COP1
Column: cddis2013211x6.pdf-393-ITFG3
Caption: Click here for additional data file

Genes (44): VCF1, ZNF875, N4BP1, FBXL12, PRAP1, ALDOA, ZCCHC14, LONRF3, SEC61G, NUP35, CALML3, VDAC3, STXBP1, RNF5, PPIAL4A, PGBD4, RAB8A, FBXL20, LPIN3, SLC6A5, ARPC2, FOXJ3, FBXL6, SCD, SLC11A2, ASPH, HLA-DRB3, CRCP, BMP2K, SEZ6L2, KLHL20, COQ6, CITED2, PIGX, TMEM204, CHRNB2, CD59, PER3, HP1BP3, ALOX15B, RGN, LSM6, CDKN1B, SNRPB2
Column: cddis2013211x6.pdf-394-BTBD14B
Caption: Click here for additional data file

Genes (32): ACTN1, UBQLN2, OR7E24, KCNK9, NPM1, ANKRD53, ACADVL, NUP50, PMEPA1, KPNB1, KDM4C, SFRP1, TSPAN10, MT1B, CLTB, PPARA, RAB4A, SSH3, ZNF142, FBXO4, CTNND1, USP34, COG3, MAN1C1, MRPS17, TPM4, FYCO1, ELP2, RPL14, KIF1B, WIZ, RNASE1
Column: cddis2013211x6.pdf-395-THC2545454
Caption: Click here for additional data file

Genes (42): ISOC2, GLOD4, MRPL57, MTRFR, FAU, HMGB3, ECI2, CD276, FKBP7, RPS2, PLCH2, LIN37, SIRT2, ZNF773, OTULIN, TMEM109, LIN9, IQCE, PTPRCAP, CSNK1A1L, NIBAN2, PRSS2, CEP76, MAX, RAE1, DBN1, PNPLA2, IFT56, ZNF22, SLC9D1, KMT2C, NR1H3, SH3BP5, OSTF1, SIMC1, PRRG3, EPB41L2, NDRG4, TNPO1, APMAP, KCMF1, CDYL2
Column: cddis2013211x6.pdf-396-UBFD1
Caption: Click here for additional data file

Genes (40): RNF10, TCP10L, LITAF, AASS, CLCN1, AIRE, ZBTB14, POMT1, ERCC2, MRPL50, MAP6D1, CAMSAP1, NR2F2, CHRNB1, ARHGAP35, BBC3, B4GALT5, TLE5, CACNB1, FOSB, ACOX2, MRPS25, DDX55, IDNK, MAP2K1, CLEC10A, ARHGEF9, AGAP4, HDAC1, BZW1, MINK1, LPCAT1, C18orf21, C11orf71, SYDE1, CPAP, CYP20A1, MYLK, NOL10, ZNF704
Column: cddis2013211x6.pdf-397-SLC25A23
Caption: Click here for additional data file

Genes (41): HOXA3, FXR1, CDC42SE2, SIRT5, TOR1A, SP1, GNS, MAP3K6, ZCCHC14, ATP8B2, CLASP1, UBE2N, NUP58, LGALS8, HSPA1A, EXOC3L2, UTP25, PSMA5, MRPS10, POU3F1, KLKB1, OPN4, SOD3, ILRUN, ARFGEF2, RPL37A, PRKRA, AKTIP, TNFRSF12A, WWTR1, CDYL, RBM33, BOLA2B, EXOSC7, ETHE1, MORC4, KRT10, PDCD6IP, NIFK, TPM4, PEX14
Column: cddis2013211x6.pdf-398-KCNH2
Caption: Click here for additional data file

Genes (37): DMAC1, CIBAR1, FZD2, MYC, CKAP5, NUDT22, WEE1, ALPG, LAMC2, PARD3B, C1QTNF12, S1PR4, FAU, DNAJC7, EYA3, GATA2, RPN1, P4HTM, TNFSF13, ZNF286A, RNF113A, AQP8, THEM5, DNAJC19, PDLIM2, COMMD7, PUDP, ZBTB8A, ATP5F1B, RRAGC, PSMB1, RCOR1, RNF2, RSPRY1, GPR20, BOD1, VEGFB
Column: cddis2013211x6.pdf-399-AK025430
Caption: Click here for additional data file

Genes (41): ECH1, ZNF12, NISCH, CYB561D2, ZDHHC7, RAD9A, RIF1, ARL4A, ARHGEF15, EXT1, TRMT61A, ZNRF3, EIF2A, TWNK, MUC5B, DLG4, MAP7D2, EXOC7, RABGAP1L, RHOU, TIPRL, EXOSC4, SSNA1, NRP2, LINS1, NUDT16L1, TBCE, ISOC2, CORO1C, HTRA1, BBS5, GSDMB, CSTF1, ZNF266, ANP32A, SLC6A6, TMEM185A, ADNP, ERC1, METTL6, PPP2R5E
Column: cddis2013211x6.pdf-400-SMAP1
Caption: Click here for additional data file

Genes (42): MAN2A2, RPS6KA3, DCTN1, ST13, SRSF6, ZBTB7A, TINAGL1, RBM22, SCYL3, LOC389831, RMI1, SLX9, BRD7, RNPS1, PNPLA4, RBM18, TAF9B, DENR, OGFR, IL12RB1, CRHR2, TLR3, PEX26, MAEA, OR5H1, DENND11, MAST3, P4HA2, SNAPC5, RPS2, MRPL2, INVS, PMEPA1, NKX6-3, UBE2G1, MED11, OR8B8, FCSK, SH2D2A, SLC35B2, APBB1, SEMA3F
Column: cddis2013211x6.pdf-401-RRP15
Caption: Click here for additional data file

Genes (43): RCBTB1, NSMCE3, SNX18, UBC, C17orf75, HNRNPF, NNT, DHRS1, DDX27, CCIN, MRPL18, ABHD17A, INKA1, TAF11, NFIA, ZNF417, ABCB8, SPCS3, PRR7, C6orf89, E2F3, HIKESHI, ISG15, EMC1, CWF19L1, RFLNB, MAP2K3, COA3, SLC16A7, LIN52, RNF139, ELP4, SFXN3, SIRAL1, MBD2, UQCRB, KLF16, EGFL8, MFSD12, GPN1, RNH1, EIF3E, GSPT2
Column: cddis2013211x6.pdf-402-MGC15523
Caption: Click here for additional data file

Genes (41): HR, ZNF133, H3-3A, FBLIM1, FECH, MAK16, ITPK1, AHCTF1, PDCD1LG2, MSL1, DESI2, RPS21, RAB32, NEDD9, KRTAP4-7, ZNF319, LGALS1, DHX15, ARHGDIA, AQP2, TCF7L2, METAP1, LPCAT1, MPHOSPH8, NRSN2, BCL6, ALKBH5, ENTPD7, RARA, MRPS11, TRIM5, SCO1, TRIM10, LCMT1, ARL14EP, HSP90B1, IPPK, MZT2B, CDK2AP2, HUS1, TPD52L2
Column: cddis2013211x6.pdf-403-DDX24
Caption: Click here for additional data file

Genes (44): FNTB, YAP1, ULK3, ELAC1, LTO1, WDR1, PLAGL1, BBS4, PLAC9, UBE2N, TARDBP, NPM1, GP9, METTL25B, CERS2, MARCKS, ANKRD23, H1-7, PCSK7, HMCN2, ITGB1BP1, TMEM9, MMRN2, CASP10, NSA2, ZNHIT3, LYRM2, FADS3, SF3A2, PDLIM5, PCCA, C2CD2, SAMD14, ZNF438, MAGI3, MAT2B, ROBO1, RNF208, E2F6, PTDSS1, FBLIM1, PRSS2, GPR42, C19orf47
Column: cddis2013211x6.pdf-404-WDR1
Caption: Click here for additional data file

Genes (46): MIGA2, DYM, PARD6G, SMR3A, ATP10A, SNW1, VAMP2, ZC3HAV1, TP53I11, RUSC2, HERC2, SPEG, TM2D3, GPNMB, APBB1IP, LDHA, FKBP3, TDG, IP6K2, MT2A, METAP1, HDHD3, CCND3, MT1G, MCCD1, MED28, DNAJB2, RPS6KA3, MRPL20, ABHD14A, LYRM4, RNF167, LY86, PANK2, DNAJC30, PSMC1, PFKFB3, TARDBP, TUFT1, ADNP, ITGA1, MPHOSPH8, HCAR2, PSMB4, CRIM1, TNRC6C
Column: cddis2013211x6.pdf-405-RNF170
Caption: Click here for additional data file

Genes (35): NDC1, SHISA5, CXorf38, UNC93B1, THAP8, FRMD8, TAF9, SND1, TNF, NRXN3, DYRK1B, CFAP36, SLC2A5, PLPPR2, ATMIN, ROBO1, MEX3C, IPO7, QRICH1, SOAT1, TNFAIP1, NIBAN2, FBXO33, SLC25A3, TIMM8A, CTNND1, PRB4, PCSK7, MXRA7, CD320, RHOBTB2, TFR2, SPTBN1, CMTM1, HTATSF1
Column: cddis2013211x6.pdf-406-RER1
Caption: Click here for additional data file

Genes (35): KIAA0319L, NUCKS1, CASKIN1, VDAC3, COX7A2L, DCST2, PARN, SYNPO, MRPS11, FBXL17, TINAGL1, ICAM3, PCDHB7, HLA-E, BPNT1, PAFAH1B1, DROSHA, AGFG1, RPS2, SEMA4A, MEIS1, VTI1B, SETX, HBQ1, ADD3, TEX101, ALAS2, C1orf56, KHK, PANK2, NEK11, KIAA1549L, ADAMTS13, IMPDH1, TGM2
Column: cddis2013211x6.pdf-407-ZNF226
Caption: Click here for additional data file

Genes (41): BCAT1, BGLAP, NFATC1, INTS14, MKRN1, SUPT6H, NAA10, PLSCR3, CCT6A, RNF217, GPT2, STK25, SLC25A36, LIX1L, GOLGA3, DERL1, AREL1, BANP, MYOG, RAD23B, PDIA4, ZFP36L1, RPL27A, RINT1, GPR153, MAGED1, SDCCAG8, ACP6, SSR4, NPEPL1, IQCE, COL20A1, TENT4B, DIP2B, UTP25, ABR, FHL2, MED31, ZNF473, C9orf40, PDPK1
Column: cddis2013211x6.pdf-408-RSPO3
Caption: Click here for additional data file

Genes (8): CXCL1, CXCL2, EDN1, SCIN, CXCL12, CD70, AKAP9, ACVR1C
Column: cddis2013211a.pdf-2-Gene_symbol; cddis2013211a.nxml--Gene_symbol
Caption: Eight genes linked to cancer and cell cycle processes were significantly altered (q-value <12%) (**Table 2**)  Cell cycle and cancer genes identified by Ingenuity Pathway analysisSCINACVR1CAKAP9EDN1CXCL2CXCL12CD70CXCL1

Genes (7): AKAP9, SCIN, CD70, CXCL12, ACVR1C, CXCL2, EDN1
Column: cddis2013211x7.pdf-1-CXCL12
Caption: Click here for additional data file

Paper: PMC3702285 (part 6 of 6)
